Paper: PMC11904936
Gene lists read by software from the paper's tables and supplementary files (Rummagene). Names were converted to human gene symbols, whatever the organism studied; row order is not kept.

Column: ADVS-12-2412246-s001.pdf-1-S9
Genes (5): RPS13 RPS15 RPS16 RPS17 RPS18
